Paper: PMC3531499
Gene lists read by software from the paper's tables and supplementary files (Rummagene). Names were converted to human gene symbols, whatever the organism studied; row order is not kept.

Column: pbio.1001461.s018.xlsx-Sheet1-geneName
Caption: sites of ELF5 interaction in the genome at 48 h. Data are available in **Table S1**  ELF5 ChIP targets and expression changes in T47D-ELF5-V5 cells. Spreadsheet showing the ELF5 ChIP targets and their changed levels of expression in response to forced ELF5-V5 expression in T47D cells.(XLSX)  Click here for additional data file
Genes (998): SETD9, MRPL24, ZNF713, UBE2E2, GSTCD, ANKRD35, HAS2, DAB2, SLC33A1, HPS6, METTL2B, VASN, ANXA3, SET, USP35, CPT1A, ATP5MJ, RCC2, PDE12, GGA1, AFF4, RUNX1, CRCP, UQCC3, LSM3, NOB1, SLITRK5, SP1, PRPF6, SDHD, FGD6, VPS13B, CREB3L1, PCM1, SLC17A4, RLF, ZMYND8, NUDT18, AKR1E2, NSUN3, TP53I11, STN1, BCAS4, DCAF11, PIAS2, NSD3, ONECUT1, SDCBP, PEX12, TLCD5, TSEN54, STX19, CDC42SE2, TMEM258, MGST1, TRIM55, PLPP2, RTCA, COX5B, SPRYD3, FGFR1, C11orf24, VPS37B, FMO5, IDH3A, FOXC1, CAPNS1, TNIP1, SMYD2, LITAF, SCFD1, RAG2, ASPH, CIMAP1A, OR2J1, PIP, FKBP3, ITGAV, SPATA12, TRIM7, C8orf76, VPS25, CCDC63, RUBCNL, PTPRJ, TMBIM4, RNF217, ERICH5, UAP1, ZNF488, SMARCAL1, MTMR9, ADORA2A, SVIL, PNN, APOD, CAMK1D, STK24, RAD51B, GMFB, ZNF335, SEMA4B, JUNB, AGGF1, ZNF664, PHACTR1, SYF2, PIGB, SPTLC2, RPS6KC1, RB1CC1, RHOH, VGLL4, ST6GALNAC4, NCBP2, DPAGT1, TECTA, LDLRAD4, INTS6L, SACK1H, NEMF, ZC3H12C, MEF2D, RPS20, RAI14, LSG1, UACA, PAX7, PLAGL1, GHR, SLC16A14, TRIM11, SCAF8, HIC1, TTC9, SNTB1, LAMP1, ANKRD42, PCDHB2, DBNDD2, ZNF823, HINFP, OR9K2, MRPL44, CHCHD2, POTEA, ECSIT, EIF2B5, ACOT2, ZBTB45, ERH, MIPEP, LIFR, TXNRD1, ULK4, TSSC4, CCNT1, NAXD, AMN1, SNAPC1, IFNLR1, ZNF675, EIF1B, MKLN1, FBN1, NAALADL2, TPD52L2, SF3B2, RUVBL2, MID1, ST6GALNAC1, CMTM7, EXOC2, KIF13B, RRS1, LYN, GNB4, ZNF716, AP5M1, RALY, ZNF529, TRUB1, FYRD1, ADPRHL1, ALKAL1, MYC, MYO18A, SEC61G, PSMF1, PBX3, NFIA, CEMIP, MXD3, FBXW8, RDH10, SIL1, RSPH3, TRAPPC6B, THAP1, CYP11B2, TRAPPC3, RRM2B, SYPL1, ATF7, GNB3, UST, RAPGEF3, OR4C46, SPRED2, FUNDC1, PMP2, PTGES, CEP120, DMAP1, SLC9A3, ANO6, HARS1, YARS2, NABP2, EGFLAM, SNRPB2, INTS13, CTSD, ARF6, STXBP6, PXDC1, SACM1L, MAF1, MFAP3L, SSBP2, INTS4, ACOX1, ABHD2, SVIP, GPRIN2, SCNM1, G2E3, SCAF11, IGSF9, SPINK4, KAT6A, TBPL1, MFSD2A, PSKH2, ZNF680, XKR7, BMS1, DHX15, IVD, ANKRD13A, SEMA6A, ADAM10, PARG, PEX2, FRAT2, ALPK1, NPAS4, ELOVL5, SLC12A2, WAPL, STXBP2, USP3, TPBG, NOTCH1, PHF1, PGM5, C5orf34, CYB561A3, SCRN1, MTA2, RAD50, CELF2, SLC52A3, MKKS, CUEDC1, TMEM174, TDP1, BMP7, UTP18, EIF6, GRB2, RAB26, MEF2A, GSDMC, AXDND1, ANKZF1, WDR24, SMARCA2, SAP18, UNC45B, MPHOSPH6, MRPL53, ZNF750, FADD, PPP1R9B, TCP11, GPSM1, NFE2L2, TBC1D9, ABTB2, ZNF469, PGBD4, MED4, MLPH, NOC3L, CNOT6L, ATP9A, CD5, CISD1, STX5, DHX37, ING1, MAPK13, COMMD9, SLC2A1, CHST4, RASGEF1A, CPEB3, STMN3, SNPH, PSMA4, FFAR4, DNPEP, ST3GAL1, WNT5A, PFDN5, ISG20L2, RPL29, SEC24C, TRIM8, TEX26, FRG1, MYOF, SLC1A1, SRXN1, TCIM, ELF2, NOP10, MPPED2, SF3B5, VIPR1, EOMES, AIFM1, PRKCB, HPS5, ERC2, LEAP2, PYROXD2, FKBP4, TLE1, ESYT1, ADAM18, SERP1, MED30, FNIP2, TTC6, SCN11A, TENM2, DEPDC4, SBNO2, EOLA2, C12orf57, LAS1L, RBSN, MED13L, ZNF846, CRKL, ZNF341, EIF1AD, GRIK4, PSMC3, PTGFRN, NOD1, ZNF148, ZCCHC10, HDDC3, SPTBN2, RPL32, THRB, CRACDL, ZNF490, ZNF710, LPIN2, FMO4, EIF4EBP1, ALG3, DNAJC14, CDK6, ZNF618, OR4F6, NDFIP2, PRRC2B, C9orf152, MCL1, TADA3, STARD4, RPS19, KANSL3, TM9SF2, RARA, HINT1, SACK1C, SLC29A2, PGCKA1, C6orf62, JRK, HNRNPF, MEF2C, EAPP, C6orf132, SCAND1, FCHSD1, ENSA, SMIM15, ETFBKMT, IMPA1, PMS2, ZMYM4, ACER3, BEGAIN, FOXD2, ECT2, YAP1, NDRG1, ACSL3, S100A9, GRM4, ESRP2, LPXN, EMB, GTSE1, CLDN17, LUC7L, FNTA, NLN, MORC3, OR4D9, LTN1, DET1, CENPH, TIMM8B, VPS41, SLC2A9, CLEC3A, KLF10, SEMA3E, HDDC2, PYROXD1, YIPF2, PTCD2, ST3GAL4, PSCA, TTF1, CYP4X1, DOP1B, SCOC, GPATCH4, HCN1, POLD4, NCOA3, PRICKLE2, DEF6, ZNF579, ATP6V1H, ST8SIA6, ARID5B, FIS1, TPTE, DENND1A, ZNF254, C3AR1, SUDS3, HFM1, ZMAT3, FZD8, BRD9, VTCN1, MPDZ, SIPA1L3, MROH6, DCUN1D4, UBALD2, ARMCX4, NCAM2, NFKB1, FASTKD5, CYBC1, GDF10, IKZF4, DPP9, BORCS7, WASF3, SMS, USP44, LMX1B, ADGRF1, DLX3, SYT12, GFM2, GABPB1, TAF2, DPYSL3, ZMAT2, STARD10, LRATD2, CHFR, OSR1, UNC5CL, PLXND1, TKFC, PLET1, ZNRF2, CD55, ZNF74, ANKRD49, RERG, RPS24, UBL7, BAZ2A, CCDC90B, ODF2, IKBKB, SMARCD2, ZNF250, SOCS4, FKBP14, PPIP5K2, EEF1A1, NDUFAF1, FOXA1, EPN3, ADGRL4, MED23, LRFN5, LIMA1, GPR179, SHB, NPM3, PMF1, URB2, ILRUN, ANKRD46, ZKSCAN1, STYXL1, PREP, ARHGAP19, PURB, NR2F1, GABPA, DDX27, HSPA8, FTMT, ANKK1, FKBP1A, DHX8, CTTNBP2NL, EIF3H, PRKCH, KYNU, PRR5, EIF2AK1, AGAP1, MON2, HIGD2B, SULF1, FAM180A, OR4A5, YWHAB, INO80C, RNPEP, SECISBP2, RAP2A, TLE3, SF3A3, NCR2, BIRC2, CTNND1, CHN2, KLHL20, TRHR, RGS9, MED7, DUSP5, PFKFB3, TC2N, ZNF595, ALDOA, CSF1, FBXO34, XAGE3, CD36, PYGB, CCAR2, WDR74, PHF8, AP3M1, S1PR3, ZSCAN20, GPC6, NFKB2, SDR39U1, NCOA4, SENP8, RUNX2, SVOP, C2CD3, RPS3, USP43, GSTO2, CALCOCO1, PPP2R1A, ZDHHC14, BTAF1, ELOVL6, APP, SAGE1, RBM4B, STMN2, EFR3A, PCBP2, MUSK, REXO4, PCYT1A, TNS3, HMBOX1, ASAP1, SLCO1C1, STAM2, ZC3H10, LFNG, PLAC8, C2CD5, SPPL2A, NDUFA2, LLPH, ALPL, OR8B8, WDR43, STX3, IRF1, LTC4S, BCL3, TNRC18, TUBA1A, PIM3, ARL15, MAL2, HSPE1, NDC1, COQ3, CHSY1, GLI4, ADGRA1, STEEP1, UVSSA, ROCK1, PIGT, DYNLRB2, RSU1, KRT8, CRTC2, FBXO38, GATD3, HUNK, PRKAG2, CEBPZ, SUPT4H1, PSEN2, ACSM6, KNTC1, CALD1, LNX1, HIGD2A, CFL1, HSPA4, UTP23, ZBTB40, BRSK2, OSER1, PERP, SMG7, F11R, YTHDF3, BAZ1A, MCM3AP, CAB39, IGF1R, MEGF8, CHMP4B, PPP2R3C, MTRES1, HILPDA, OR2F1, GCOM1, G3BP1, ABCA4, KRT36, RNF11, TBL1XR1, VDAC1, NUDT5, ZNF623, KIF16B, JOSD2, SERTAD4, IFT140, ARHGEF3, PEX26, MYG1, MCAT, FBXO5, PPARD, FZD1, RFX2, PLEKHA6, SARAF, CEP250, OR4Q3, HNMT, CCDC6, AQR, RC3H1, MXRA8, CISH, MYEOV, GTPBP4, KLC2, YEATS2, ZBTB38, CPSF6, POU6F2, C16orf82, RIPK1, EGFR, RUBCN, EDN1, GFPT2, TTC14, SFPQ, ASIP, CFAP20DC, RPH3A, EXPH5, MYCBP, MKRN3, CHRM1, DDOST, LMAN2, PRSS27, RPL35, NAT1, ME3, CCNJ, NOL10, EMSY, PTPN12, ZNF569, KMT2C, RFTN1, TFRC, CYB5R2, NRARP, CHCHD5, ASB7, RASAL1, KAZALD1, SNX16, ZNF608, TRAPPC9, MTIF2, IL9, MLLT3, IRF2BPL, DPY19L4, FAM135B, SLC7A11, MORF4L2, ZKSCAN5, MTFR2, ZBED5, SLC9A8, DHX35, THSD4, JUN, RBM34, IPO8, ARPC5L, SELENOH, HMHB1, CDIN1, RNF146, OPCML, RASSF3, CCN4, RIMBP2, GPBP1, NAA35, RAB2A, ATP6V1D, TIMM10, TGM2, C11orf65, ZHX2, MON1B, SCYL3, GRPEL2, PIBF1, EHF, SYT15, CLINT1, GTF2F2, GPR84, KNOP1, CLMB, MRPL52, REEP3, ZNF703, ANK3, NAIF1, HEATR1, DERA, LMNB2, TEAD4, NTN4, HIKESHI, SMG8, GPR108, IRS2, BTG4, NHERF1, RBBP5, PER2, COPB2, KIF3B, TRUB2, VASP, TACO1, RTKN2, DMTF1, ENDOD1, ANXA11, FRMPD2, DMXL2, ASB1, NR4A2, SLC45A4, OTUB1, TMEM126B, SLC25A14, FAM76B, RPS7, OR8U1, GUCY1A2, TRIP4, DENND1B, TMF1, FBXO32, SCAF4, WWC1, MRPL1, TMBIM1, TMEM123, PIGC, ERGIC2, PPP1CC, ACOT4, MSL1, KIF11, FCGR2A, ARHGAP32, CARMIL1, SOX10, FAIM2, TRIM48, LPCAT1, C1GALT1, MRFAP1, RHBDD2, PBOV1, MEIS2, ERBIN, ACBD5, GEN1, SNRPA1, RBM22, SRPRA, RBIS, ITPKB, RPL37, HSH2D, FIBP, ZNF496, AP3B1, GCC2, NME1, TOMM40L, ERLIN2, ZXDA, MOCS3, KCNJ9, WDR55, SLX4IP, RSPH1, KHDRBS2, CRABP2, MX1, IRAK4, DDIT3, NLGN1, WWP1, CAPN13, TMEM200A, CABP1, TNFSF10, NME9, MAPK1IP1L, OXR1, IER2, COPS2, SYNJ2, ZNF668, C11orf52, TNS2, CYP2E1, XG, ADIPOR2, WTIP, SSH3, FOXP4, BDH1, SLC30A6, ATP6V0D1, SELL, LYZL6, AVPR2, SYS1, DHRS1, PSMA6, MAK, DYNLRB1, DELE1, RNF139, CCNL1, ASIC1, CRTC3, ZNF383, FANCF, ZRANB2, MTDH, GREM2, ZDHHC5, TAF7, AADAT, UTP3, ELK3, TMEM135, GPX8, SRSF5, LAMA5, RHOC, CBR4, SRCIN1, RTRAF, COL2A1, CEP152, NPY1R, DHX33, EVX1, LHPP, SNX19, AHRR, NEK10, SYNJ1, ASF1A, TADA2A, PYM1, SIGLEC16, KRT17, DDX23, UBE2L3, XRCC5, NDUFV1, PTPN3, SMCO4, MRPS23, COX7C, KCNV1, DDX21, GSDMA, LRTM2, POU5F1B, GRB7, APMAP, IL18, DNM1L, SLC43A3, MAML3, TOB1
